Gene lists read by software from the paper's tables and supplementary files (Rummagene). Names were converted to human gene symbols, whatever the organism studied; row order is not kept.

Genes (5): CYP11A1 CYP17A1 CYP19A1 FSHR HSPA1A
Column: animals-12-01467.nxml--Genes
Caption: studies [25,26]. Gene-specific primers were designed using Primer 3.0 software and are provided in **Table 1**  The primer sequences for qPCRβ-actinHSP70HSP90CYP11A13β-HSDStARFSHRCYP17A1CYP19A1

Paper: PMC9179568
